Paper: PMC9941047
Source: Rummagene, which extracts columns of genes from supplementary tables. Genes are given as human symbols even where the study used another organism, and not in the table's order.

Column: 41591_2022_2163_MOESM3_ESM.xlsx-ST12-Unnamed_1
Caption: euploid regions (two copies per cell) using copy number profiles of 5,244 tumors across 3**1**  Supplementary Table 1. Background rate of genomic loss in diploid vs haploid regions of the genome in the TCGA cohorts. Supplementary Table 2. Frequencies of genome and mutations in multi-copy and single-copy states in the TCGA cohorts. Supplementary Table 3. Persistent mutation characteristics in the TCGA cohorts. Supplementary Table 4. Clinical characteristics of ICB-treated HNSCC cohort. Supplementary Table 5. Summary of next-generation sequencing analyses for the HNSCC and ICB acquired resistance cohorts. Supplementary Table 6. Summary of copy number analyses in the HNSCC and ICB acquired resistance cohorts. Supplementary Table 7. Somatic sequence alterations in the ICB-treated HNSCC cohort. Supplementary Table 8. Summary of IO cohorts analyzed. Supplementary Table 9. Multi-copy, only-copy, persistent mutations, and aneuploidy metrics in IO cohorts. Supplementary Table 10. Survival analysis in the TCGA cohorts. Supplementary Table 11. Effect size analysis for pTMB and TMB in the ICB cohorts. Supplementary Table 12. Persistent mutations in the Anagnostou et al., Cancer Discovery, 2017 acquired resistance cohort. Supplementary Table 13. Persistent mutations in the NKI acquired resistance cohort. Supplementary Table 14. Longitudinal tracking of persistent and loss-prone mutations during ICB. Supplementary Table 15. Gene set enrichment analysis of baseline and on-treatment melanomas stratified by pTMB and TMB in the CM038 cohort. Supplementary Table 16. Gene set enrichment analysis of melanomas in TCGA stratified by pTMB and TMB. Supplementary Table 17. Frequencies of immune cell populations in the TME of melanomas in the CM038 cohort. Supplementary Table 18. Association of persistent MANAs with response to ICB. Supplementary Table 19. Summary of peptides analyzed by the MANAFEST assay. Supplementary Table 20. pMANA-stimulated T cell clonotypic expansions
Genes (931): A4GNT ABCA7 ABCG8 ABTB3 ACACA ACAD9 ACAN ACAP2 ACBD7 ACHE ACKR1 ACP2 ACSM2B ACTR5 ACTRT2 ADA2 ADAMTS12 ADAMTS16 ADAMTS4 ADAMTSL3 ADGRB2 ADHFE1 ADORA2B ADRA1D AFF3 AGBL4 AICDA AJAP1 AKAP9 AKNAD1 ALG2 ALK ALKBH2 ALX3 AMELX AMER1 AMER3 AMN1 ANK2 ANKEF1 ANKHD1-EIF4EBP3 ANKRD12 ANKRD13C ANKRD30B ANKS1B ANO3 AOAH AOX1 AP5Z1 APOC1 APPL2 AQP8 AQR AR ARHGAP25 ARHGAP27 ARHGAP32 ARHGAP42 ARHGAP44 ARHGAP9 ARHGEF11 ARHGEF18 ARHGEF9 ARID1A ARL13B ARMCX5 ASAP2 ASB14 ASCC3 ASPM ASPSCR1 ASTN1 ATAD5 ATG2B ATL3 ATP10A ATP13A4 ATP1A3 ATP2C1 ATP6V1C2 ATP6V1H ATP8B4 ATR AXL B3GLCT BAAT BACH2 BAZ1B BBS7 BCAS3 BCL2L13 BCL9L BEST1 BIN1 BLTP1 BOD1L2 BRSK2 BRWD1 BSCL2 BSN BTAF1 C11orf42 C17orf78 C18orf54 C19orf38 C19orf44 C1QTNF1 C1orf141 C2orf78 C3 C6 CABCOCO1 CACNA1B CACNA1E CACNA1I CACNA2D1 CACNA2D4 CADM3 CALCOCO1 CAPN1 CAPN15 CAPS2 CAPSL CARD6 CASP4 CBR4 CCDC110 CCDC3 CCDC33 CCDC81 CCKBR CCP110 CD1E CD300LB CDC42EP1 CDCA5 CDH10 CDH23 CDH24 CDH9 CEACAM18 CEMIP CENPC CEP112 CEP164 CFAP119 CFAP44 CFAP52 CFHR3 CFHR5 CHAF1B CHD1 CHRNA4 CHRNB2 CIC CILP2 CIMIP6 CLASP2 CLDN5 CLEC4G CLSTN2 CMTR2 CMYA5 CNGB1 CNGB3 CNPY3 CNTN1 COBL COL11A2 COL17A1 COL23A1 COL24A1 COL3A1 COL4A2 COL5A1 COPZ1 COQ8B CORO1C CPB1 CPEB1 CPNE2 CPSF1 CPXM2 CRADD CREBBP CRLF1 CRLF3 CRYBG3 CSE1L CSGALNACT1 CSMD2 CSMD3 CSNK1G2 CTDP1 CUL7 CUX2 CX3CR1 CYB5R4 CYP11B1 CYP1A1 CYP2A6 DACT3 DAO DCAF8L1 DCC DCLK1 DCTN4 DDR2 DDX42 DENND2A DENND6A DENND6B DERL2 DGKZ DIS3 DIS3L2 DISP1 DLGAP1 DLGAP4 DLL3 DMAC2 DMD DMXL1 DNAH3 DNAH5 DNAH8 DNAI7 DOCK10 DPH6 DPP10 DPP4 DPP9 DRC11 DRGX DSTYK DTL DUOX1 DUS2 DYNC1H1 DYSF DZIP1 EBF1 EDA EFNA3 EFTUD2 EGFLAM EHMT1 EIF3A EIF3B EIF5B EIPR1 ELMOD1 ELP1 EMILIN1 EMILIN2 EMILIN3 ENDOD1 ENPP2 ENPP3 EP300 EPAS1 EPHA4 EPHA5 EPPK1 ERCC8 EVA1A EVC2 EYS F10 F13B FAF2 FAM161B FAM181B FAM234B FAM50B FAM81B FANCB FAR2 FASTKD1 FAT3 FAT4 FBN3 FBXO31 FBXO41 FBXO6 FBXO8 FCRL1 FCRL2 FERMT1 FES FGF11 FHIP2A FLCN FNDC1 FNDC7 FOXA2 FOXJ2 FREM2 FRK FRMPD1 FSCB FZD10 FZD4 GAB4 GABRA5 GALC GALNT13 GAN GARIN3 GARNL3 GASK1B GATAD2A GBA3 GCNT4 GJB3 GJB6 GLI1 GLI3 GLIS1 GLRA2 GLS2 GOLIM4 GP2 GPI GPR132 GPR25 GPR65 GREB1 GRK7 GRM1 GRM6 GRM8 GRP GSDMD GSTP1 GUCY2C GUCY2F H2AC21 HACL2 HAPLN4 HAVCR2 HBB HCRTR2 HDGFL1 HEATR3 HEATR4 HEATR5A HECTD4 HELB HGF HIP1R HIVEP2 HJURP HMGCL HMOX1 HNRNPH3 HOXB1 HOXC9 HPS5 HS6ST1 HSD17B1 HSPG2 HTR1A HTR5A HYDIN IARS2 ICE1 IDH3A IFI27 IFT81 IGFN1 IL17RC IL1RAPL1 IMMP2L INHA INO80 INTS12 INVS IPO5 IQGAP1 IQGAP2 ISM1 ITCH ITGAD ITGB5 ITPK1 IVL IZUMO1 KANK2 KAT6B KCNA1 KCNB1 KCNB2 KCNG1 KCNH1 KCNH5 KCNH6 KCNJ1 KCNJ10 KCNK10 KCNK3 KCNQ2 KCTD3 KCTD8 KDR KHDRBS1 KIAA1549 KIF20B KIF2B KIFC3 KIRREL1 KIRREL2 KLF8 KLHL1 KLHL23 KLHL27 KLHL29 KLHL4 KPRP KRAS KRT1 KRT84 LAMA1 LAMA3 LAMA5 LAMB2 LCN9 LDB2 LDLR LGR4 LLGL1 LMX1B LNX1 LPCAT1 LRBA LRFN2 LRIF1 LRP1B LRP2 LRRC14 LRRC32 LRRC4B LRRIQ1 LRRTM1 LRRTM3 LRRTM4 LTA4H LTB4R2 LTBP3 LUZP2 LY9 LYPD3 LYPLA1 LYZL6 MAGEL2 MANF MAP1A MAP2 MAP3K11 MAP3K4 MBD3L1 MCF2 MCOLN2 MED13L MED25 MED26 MEGF10 MEGF8 MEIS1 MEIS3 MGA MIA3 MKRN3 MLC1 MLN MLNR MMP17 MORC1 MPEG1 MROH9 MRPL37 MS4A1 MS4A14 MS4A7 MSANTD3 MSI2 MTCL1 MTMR6 MTRR MUC12 MUC16 MUC19 MUC5B MUC6 MYB MYC MYCBP2 MYG1 MYH4 MYH7B MYO16 MYO18A MYO18B MYO9B MZF1 NAALAD2 NACAD NANOS2 NAV3 NCAPG NCOR1 NDST3 NECAB3 NECTIN4 NES NEURL4 NEUROD6 NEXMIF NFE2L2 NIPSNAP3B NKAIN2 NKAPL NKD2 NLK NLRC4 NMNAT2 NOL4L NOL6 NOS3 NOTCH1 NOTCH4 NOTUM NPNT NPR1 NR2C2 NR5A2 NRAP NRCAM NRXN1 NRXN3 NSG2 NSMCE1 NTM NTRK3 NUDT19 NUF2 NUFIP1 NUP153 NUP210L NWD2 NXPE1 NXPH2 OAS2 OBSCN OGA OLFM1 OLFML2B OR10A2 OR10A4 OR10A6 OR10V1 OR11H4 OR13A1 OR1S1 OR2B3 OR2B6 OR2F2 OR2G2 OR2L5 OR2T2 OR2T35 OR2W1 OR4A15 OR4K1 OR51I2 OR52A5 OR52B4 OR5AP2 OR5AS1 OR5D14 OR5I1 OR5T2 OR6F1 OR8H3 ORC6 OTOG OTOP1 OTOP2 OTUD6B OTUD7A OTULINL OVCH1 OXGR1 OXR1 P2RX1 PABPC4 PACS2 PAFAH2 PAH PANK1 PANK2 PAPSS1 PAPSS2 PARP1 PARVA PAX3 PBRM1 PCDHA4 PCDHA6 PCDHB11 PCDHB6 PCDHGB4 PCDHGB7 PCDHGC5 PCK1 PCLO PCMTD1 PCNX3 PCSK2 PCSK4 PDE2A PDE4A PDE4B PDE4C PDHA2 PEX1 PGAP1 PGAP2 PGLYRP3 PGPEP1 PGPEP1L PHF20 PHF20L1 PIAS3 PIBF1 PIK3CG PIK3R5 PITPNC1 PIWIL1 PKD1L2 PKD2L1 PKHD1L1 PKNOX2 PLA1A PLA2G7 PLEC PLEKHG4B PLG PLXNA2 PLXNA4 PNISR PNO1 POLE POM121L2 POSTN POU3F3 POU5F2 PPP1R27 PPP1R9A PPP2R1A PRDM11 PRDM8 PREP PREPL PREX2 PRG4 PRICKLE2 PRKDC PRKG1 PRMT2 PRPF19 PRPF3 PRPF40B PRR14L PRR35 PRSS56 PRUNE2 PRX PTGER3 PUSL1 PXDNL QPCT RAD50 RANBP1 RANGAP1 RASL11A RASSF3 RASSF9 RAX RB1 RELN RET RFC2 RFC3 RFX1 RFX5 RFX6 RGS4 RGSL1 RIC3 RIMS2 RNF123 RNF20 RNPC3 ROBO1 ROBO2 ROBO4 ROS1 RP1 RPA1 RPL34 RSPH14 RTF1 RYR2 RYR3 SACS SALL1 SAT2 SAXO6 SCD5 SCN3B SCN4A SCTR SEC24C SELENOP SELP SEMA6A SETBP1 SH2B2 SH3GL3 SHANK3 SHISA4 SHISA9 SI SIRPA SKP2 SLC10A2 SLC17A9 SLC22A14 SLC24A2 SLC25A31 SLC25A42 SLC26A7 SLC26A9 SLC30A1 SLC38A2 SLC41A3 SLC44A5 SLC47A1 SLC4A1 SLC4A10 SLC5A12 SLC5A9 SLC6A13 SLC6A16 SLC6A18 SLC6A9 SLC7A13 SLC7A14 SLC8A3 SLC9C2 SLCO6A1 SLFN14 SLITRK1 SLITRK2 SLTM SMARCA4 SMCHD1 SMPDL3B SNAP91 SNX18 SORCS1 SP4 SPHKAP SPI1 SPOCK2 SPTA1 SPTAN1 SPTBN4 SRCAP SRD5A1 SRRM2 SRRT SSUH2 ST8SIA5 STAT2 STAT4 STAU2 STK26 STOML3 STX3 SULF2 SUPT20HL1 SUPT20HL2 SUPT7L SVEP1 SYNE1 SYNPO2 SYTL5 TAF6L TAMM41 TAOK2 TBC1D20 TBC1D8B TDRD1 TEKT1 TENT5D TEP1 TEX15 THOC2 THOC5 TIAM1 TICRR TLN2 TLR8 TMC8 TMCC2 TMEM132E TMEM182 TMEM200C TMEM38A TMEM61 TMEM67 TMTC1 TNC TNN TNR TOGARAM1 TOP2B TOX TP53 TPD52L3 TPH1 TPM2 TRDN TRIM25 TRIM47 TRIM59 TRIP6 TRPC4 TRPC7 TRPS1 TSHZ3 TTBK2 TTLL5 TTN TXNDC16 TYK2 UAP1L1 UBA6 UBAC2 UBE2I UBQLN3 UBQLNL ULK1 UNC13A UNC13B UNC13C UNC80 USH2A USP19 USP31 USP43 USP5 USP54 UTY VAV1 VCAM1 VCAN VPS13A VPS35 VPS41 VPS50 VRK3 VSIG10 WDFY3 WDPCP WDR36 WDR64 WDR7 WDR90 WDTC1 WNK1 WNK4 WNT2B WWC1 WWC2 XAB2 XKR3 XPO7 XRCC1 ZBTB10 ZBTB41 ZBTB49 ZC3H11D ZC3HC1 ZCCHC24 ZCCHC4 ZFHX4 ZIC1 ZMIZ1 ZMYND8 ZNF135 ZNF138 ZNF250 ZNF256 ZNF257 ZNF283 ZNF329 ZNF335 ZNF408 ZNF418 ZNF469 ZNF536 ZNF544 ZNF546 ZNF554 ZNF585A ZNF606 ZNF615 ZNF697 ZNF703 ZNF784 ZNF791 ZNF831 ZNF835 ZNRF4 ZRANB3 ZSCAN32 ZSWIM9 ZXDC

Column: 41591_2022_2163_MOESM3_ESM.xlsx-ST13-Unnamed_1
Genes (2379): A2ML1 AADACL2 AAMP AARS2 AASDH ABCA10 ABCA12 ABCA2 ABCA6 ABCA9 ABCB4 ABCB5 ABCB8 ABCC1 ABCC11 ABCC4 ABCC5 ABCC8 ABCC9 ABHD15 ABHD4 ABI3 ABI3BP ABTB3 ACAA1 ACADVL ACAN ACCSL ACOD1 ACOT12 ACOT4 ACOX2 ACSM2A ACTL7B ACTN4 ACTRT2 ACVR2A ADAM2 ADAM23 ADAM28 ADAM29 ADAM33 ADAM8 ADAMTS12 ADAMTS15 ADAMTS17 ADAMTS18 ADAMTS20 ADAMTS3 ADAMTS6 ADAMTSL1 ADAMTSL3 ADAMTSL4 ADAP1 ADAR ADCY1 ADCY2 ADCY7 ADCY8 ADD1 ADGB ADGRB1 ADGRB3 ADGRF5 ADGRG7 ADGRL1 ADGRL2 ADGRL3 ADGRL4 ADGRV1 ADH5 ADH6 ADRA1D AEBP1 AFAP1L1 AFAP1L2 AFDN AFM AFP AGAP3 AGBL1 AGBL3 AGL AGT AGXT AHI1 AHNAK2 AIM2 AJAP1 AK5 AKAP12 AKAP13 AKAP6 AKAP8 AKAP8L AKAP9 AKIRIN1 AKNA AKT3 ALDH1A1 ALDH2 ALG10B ALG11 ALG5 ALKBH1 ALOX5 ALOXE3 ALPG ALPK3 AMHR2 AMIGO2 AMPD3 AMPH ANAPC5 ANGEL1 ANGPT2 ANGPTL5 ANK1 ANK2 ANK3 ANKHD1-EIF4EBP3 ANKIB1 ANKLE1 ANKRD11 ANKRD30A ANKRD50 ANKS1B ANKS6 ANKUB1 ANO1 ANO5 ANTXR2 ANXA9 AP3B1 APBA2 APBB1IP APBB3 APLP2 APOB APOE APPL2 APTX ARAP2 ARFGAP1 ARFGEF1 ARFRP1 ARHGAP12 ARHGAP21 ARHGAP22 ARHGAP24 ARHGAP31 ARHGEF10 ARHGEF33 ARHGEF4 ARID1A ARID1B ARK2C ARMC7 ARNT ARNT2 ARPC2 ARPP21 ASAP2 ASB15 ASB16 ASCL4 ASIC2 ASL ASPDH ASPH ASPM ASS1 ASTN1 ASXL2 ASZ1 ATG2B ATG7 ATL3 ATM ATN1 ATOH7 ATP10A ATP10B ATP10D ATP12A ATP13A3 ATP13A5 ATP1A2 ATP1A4 ATP2A2 ATP2B1 ATP2C1 ATP5F1C ATP6V0A4 ATP6V1A ATP6V1B1 ATP6V1C1 ATP6V1D ATP7B ATP8A2 ATR ATRIP ATXN2 ATXN2L AXDND1 B3GLCT B3GNT2 B4GALT3 B4GALT6 BAZ1A BBOX1 BBS12 BBS4 BCAN BCAP29 BCAR3 BCHE BCKDK BCL11A BCL11B BCL9L BCLAF1 BCR BEAN1 BECN1 BEND4 BFSP2 BHLHA9 BHLHE41 BICC1 BICDL1 BIN1 BIRC6 BIRC7 BLOC1S3 BLTP1 BLTP3B BMP3 BMPER BNC2 BNIP5 BOD1L1 BRDT BRINP1 BRPF1 BSN BTBD1 BTBD8 C11orf42 C11orf86 C12orf71 C17orf78 C18orf63 C19orf18 C1QC C1orf116 C1orf74 C1orf94 C20orf141 C20orf144 C2orf78 C3orf80 C4BPB C5orf34 C6 C6orf58 C7 C9 CA2 CACHD1 CACNA1C CACNA1E CACNA1G CACNA2D1 CACNA2D3 CACNB2 CACNG2 CACNG6 CADM1 CALCOCO1 CALCRL CALD1 CALHM1 CALN1 CAMK1G CAPN11 CAPN9 CARD11 CARD6 CARD9 CARMIL1 CARMIL2 CARMIL3 CARNS1 CASD1 CASP1 CASQ1 CASQ2 CASZ1 CATIP CAVIN2 CBLN1 CBLN2 CC2D2A CCBE1 CCDC141 CCDC148 CCDC15 CCDC170 CCDC175 CCDC180 CCDC27 CCDC33 CCDC40 CCDC50 CCDC57 CCDC69 CCDC83 CCDC87 CCDC88A CCKBR CCL22 CCN6 CCNF CCSAP CCSER1 CCSER2 CCT7 CD180 CD1E CD22 CD300A CD36 CD44 CD74 CD83 CD96 CDAN1 CDC20B CDC42BPB CDC42EP1 CDC5L CDC7 CDH10 CDH12 CDH18 CDH23 CDH4 CDH6 CDH8 CDH9 CDK1 CDK5R2 CDK5RAP2 CDKAL1 CDKN2AIP CEACAM20 CECR2 CELSR2 CELSR3 CEP128 CEP290 CEP68 CEP95 CES3 CES5A CFAP100 CFAP184 CFAP20DC CFAP221 CFAP300 CFAP43 CFAP58 CFAP69 CFHR5 CHAT CHD5 CHD8 CHID1 CHRD CHRM2 CHRM3 CHRNA4 CHST4 CHST8 CHTF18 CHTF8 CIT CKAP2L CLASP2 CLCA4 CLCN3 CLCNKA CLDN17 CLDN18 CLEC11A CLEC16A CLEC17A CLEC1A CLEC1B CLEC4E CLEC4G CLEC6A CLIC6 CLIP2 CLK4 CLMN CLPP CLRN2 CLTCL1 CMA1 CMKLR1 CMTR2 CNBD1 CNDP1 CNGA3 CNGB3 CNMD CNNM1 CNOT2 CNOT4 CNOT6 CNST CNTN1 CNTN2 CNTN4 CNTN5 CNTNAP2 CNTNAP4 COASY COCH COL11A1 COL16A1 COL20A1 COL21A1 COL22A1 COL24A1 COL25A1 COL27A1 COL5A1 COL5A2 COL5A3 COL6A3 COL6A5 COL6A6 COL7A1 COL8A1 COL9A1 COL9A3 COLEC10 COLEC12 COMMD3 COPA COPS4 CORO1A CORO2B CORO7-PAM16 CP CPA1 CPB1 CPLANE1 CPN1 CPNE3 CPNE4 CPSF3 CPT1C CPXM2 CR2 CRACD CRACR2A CRB2 CRIPTO CRISPLD1 CRMP1 CROT CRTC1 CRYBG3 CRYGA CSF1R CSMD1 CSMD2 CSMD3 CSN2 CSNK1A1L CSRNP2 CTBS CTCFL CTIF CTLA4 CTNNA1 CTNNA2 CUBN CUL1 CUL3 CUTA CUX1 CUX2 CXCL17 CXCR5 CYB5R5 CYLD CYP11B1 CYP26B1 CYP2C9 CYP2F1 CYP2R1 CYP2S1 CYP2U1 DAB1 DAB2IP DACH1 DAGLA DAGLB DAO DBH DCAF12 DCAF4L2 DCBLD1 DCHS1 DCHS2 DCPH1 DCUN1D1 DDC DDI2 DDX10 DDX18 DDX25 DDX27 DDX4 DDX46 DDX50 DENND1C DENND3 DEPDC4 DEPDC5 DESI1 DGKG DGKZ DHCR7 DHTKD1 DHX34 DIPK1A DIPK2A DISC1 DLD DLEC1 DLGAP5 DLL1 DMKN DMRT2 DMRTA1 DMRTA2 DMTN DMXL1 DNAH14 DNAH3 DNAH5 DNAH6 DNAH7 DNAH8 DNAH9 DNAI2 DNAI3 DNAJA3 DNAJB2 DNAJB6 DNAJC1 DNAJC2 DNAJC7 DNHD1 DNMT3B DOCK1 DOCK10 DOCK2 DOCK3 DOCK5 DOCK6 DOCK7 DOK6 DOK7 DOT1L DPP10 DPY19L3 DPYSL3 DPYSL5 DQX1 DR1 DRC3 DRD2 DROSHA DSC2 DSCAM DSCAML1 DSEL DSG2 DSG4 DST DTX3 DUS4L DUSP15 DUSP22 DYNC1H1 DYNC2H1 DYNC2I1 DYRK3 DYTN DZANK1 DZIP1 E2F2 E2F3 EBF1 EBLN2 ECD ECE1 ECSCR EDAR EDEM2 EDIL3 EDNRB EEF1AKMT1 EEF1D EEF2K EFCAB5 EFNA4 EFR3B EFTUD2 EGFLAM EI24 EIF2S1 EIF4A1 EIF4ENIF1 EIF4G1 EIPR1 ELFN1 EMC9 EMCN EMILIN2 EML1 EML4 EML6 ENKUR ENO4 ENPP3 ENTPD2 ENY2 EOMES EP400 EPB41L4A EPCAM EPHA3 EPHA5 EPHB3 EPHB6 EPN1 EPOP EPPK1 EPS8L3 EPYC ERBB2 ERBB4 ERCC5 ERICH3 ERMARD ERRFI1 ERVV-1 ESCO2 ESR1 ESYT3 ETNPPL ETS1 EVC2 EVI2B EVPL EXO1 EXOC3L4 EXOC5 EXOC6 EXOG EXOSC10 EYA2 EYS EZR F10 F13A1 F5 FADS3 FAM110B FAM110C FAM111B FAM135B FAM171A1 FAM178B FAM180B FAM181B FAM186A FAM194C FAM20A FAM229B FAM3C FAM76B FANCD2 FANCM FAP FARS2 FASTKD5 FAT1 FAT2 FAT3 FAT4 FBF1 FBLN5 FBN2 FBXL18 FBXL7 FBXO38 FBXW7 FCAR FCHO1 FCRL2 FCRL3 FCRL4 FDFT1 FER1L6 FERD3L FGB FGF5 FGFR1 FGFR3 FGG FIG4 FILIP1 FJX1 FLNB FLVCR1 FMC1-LUC7L2 FMN2 FMNL3 FMO3 FN1 FNDC3A FNDC7 FNIP2 FOXA1 FOXL2 FOXO1 FOXR1 FOXRED2 FPR1 FPR2 FREM1 FREM3 FRMPD1 FRMPD2 FRY FSCB FSCN1 FSHR FSIP2 FTCD FTMT FURIN FUS FYB1 FYB2 FZD3 FZD4 FZD9 GABBR2 GABRA4 GABRB2 GABRB3 GABRG1 GABRG2 GABRR2 GABRR3 GAD2 GAL3ST1 GALNT13 GALNT17 GALNT7 GALNT8 GAREM2 GARIN2 GAS2L2 GAS7 GATA6 GBA2 GBA3 GBF1 GBP6 GDAP2 GDF5 GET3 GFM1 GFPT1 GFRA1 GHR GHRHR GIGYF2 GIPC2 GJD4 GLB1L3 GLCCI1 GLI2 GLIPR2 GLRA1 GLS GLUD1 GNAI3 GNAO1 GNAT1 GNAT3 GNL1 GNPDA2 GOLGB1 GOSR2 GOT1L1 GP1BA GPATCH1 GPM6A GPR149 GPR176 GPR179 GPR25 GPR26 GPR31 GPR37 GPR83 GPR85 GPRC6A GRB10 GREB1 GRHL1 GRID1 GRID2 GRIK2 GRIK3 GRIN2A GRIN2B GRIN2C GRK3 GRM1 GRM4 GRM7 GRM8 GRN GRP GRSF1 GSDMB GSN GSTCD GSX2 GTF2H4 GTF3C1 GTSE1 GTSF1L GUCA2A H2AZ2 H2BC1 H3-5 H3C10 H3C2 HAAO HACD2 HADH HAPLN1 HAPLN2 HBG2 HCAR3 HCK HCN1 HCN3 HCN4 HCRTR2 HDAC4 HEATR1 HEATR5B HECA HECW1 HEG1 HENMT1 HERC1 HERC2 HERPUD1 HERPUD2 HFM1 HGF HHIPL1 HHIPL2 HIF1AN HIP1 HIPK1 HIVEP1 HLTF HLX HMCN1 HNF4G HNRNPH1 HNRNPU HNRNPUL1 HOXA10 HOXA2 HOXB2 HOXB5 HOXB9 HOXC10 HOXD1 HOXD3 HR HRH2 HS3ST3B1 HSD17B2 HSD17B3 HSD17B4 HSDL2 HSPB3 HTR3C HTR3E HTRA4 HTT HYDIN HYOU1 IDH2 IFI44 IFIT2 IFNA8 IFRD1 IFT122 IFT56 IFT74 IGF2BP1 IGFN1 IGHMBP2 IGSF10 IGSF3 IGSF8 IGSF9B IKBIP IL17F IL1R2 IL26 IL37 IL6R ILKAP IMMP2L IMPG2 INAVA INF2 INHBA INHBC INPP1 INPP5D INS-IGF2 INSC INSIG1 INSL4 INSL6 INSM2 INSRR INTS2 IPO7 IPO9 IQCF3 IQCN IQGAP1 IQGAP2 IQUB IRAG2 IRF8 IRGC IRS2 ISLR2 ISX ITGA10 ITGAM ITGAV ITGB2 ITGB6 ITGBL1 ITIH2 ITIH5 ITPKC ITPR3 ITPRID1 ITPRID2 IZUMO1 JAG2 JMJD7-PLA2G4B JUNB JUND KALRN KANK2 KANK4 KAT6B KCMF1 KCNA7 KCNB1 KCND2 KCND3 KCNH1 KCNH3 KCNH5 KCNH6 KCNJ12 KCNJ3 KCNK2 KCNK6 KCNMB1 KCNS1 KCNU1 KCNV2 KCTD12 KCTD19 KDELR1 KDM2A KDM4E KDR KEAP1 KIAA0040 KIAA0232 KIAA0408 KIAA0586 KIAA0825 KIAA1614 KIAA1671 KIAA1755 KIF13A KIF13B KIF17 KIF18A KIF1B KIF24 KIF3A KIF3C KIRREL2 KIRREL3 KISS1 KIZ KL KLF16 KLF5 KLHL14 KLHL17 KLHL25 KLHL31 KLHL38 KMT2C KMT2E KNDC1 KNL1 KPLCE KPNB1 KRAS KRT10 KRT13 KRT40 KRT75 KRT78 KRT79 KRTAP1-4 KRTAP21-2 KRTAP5-9 KY L3MBTL3 LAMA2 LAMA5 LAMB2 LAMB4 LAMC1 LAMC3 LAP3 LARGE1 LARP1B LARP4B LASP1 LAT LATS2 LCORL LCT LDB2 LEKR1 LGALS14 LHPP LHX2 LHX8 LHX9 LILRA4 LILRB4 LIM2 LIMA1 LIN54 LIN9 LINGO1 LIPI LIPN LMAN2 LMNB2 LMO3 LMO7 LMX1A LOXHD1 LPA LPAR3 LPAR5 LPIN3 LRCH1 LRCH3 LRCH4 LRFN1 LRFN4 LRFN5 LRIG3 LRIT1 LRIT2 LRIT3 LRP1 LRP1B LRP2 LRR1 LRRC1 LRRC24 LRRC28 LRRC3B LRRC55 LRRC66 LRRC69 LRRC74A LRRCC1 LRRIQ4 LRRK2 LRSAM1 LRTM3 LSAMP LSM14A LTBP1 LTBP4 LTF LTN1 LY9 LYPD5 LZTS1 MAB21L1 MACF1 MAG MAGEL2 MAGI2 MAMDC2 MAML3 MAP1S MAP2 MAP3K11 MAP3K3 MAP3K7CL MAP3K8 MAP4K4 MAPK10 MAPK11 MAPK8IP1 MAPK8IP3 MARCO MARK1 MASP1 MAST1 MAST4 MAT2A MAVS MBP MC3R MCL1 MCM10 MCM2 MCM3AP MCOLN2 MDC1 MDGA2 MDN1 MECR MED12L MED13L MEFV MEGF8 MEGF9 MEPCE METTL21C MFSD6L MGAM MGAT5B MIA3 MIB1 MIB2 MICALL1 MIDEAS MIIP MIP MKRN1 MLANA MMP11 MMP20 MMP21 MMP3 MMP9 MMRN1 MMRN2 MMS19 MNDA MOAP1 MOBP MOCOS MOGAT1 MPIG6B MPO MPPED2 MPST MRO MROH9 MRPL24 MRPL28 MRPL37 MRPL4 MRPL46 MRPS25 MRTFB MS4A14 MS4A15 MS4A2 MS4A3 MSANTD2 MSANTD4 MSMO1 MTCH2 MTCL1 MTCL3 MTFP1 MTHFD2L MTMR14 MTMR6 MTPAP MTSS2 MTTP MUC1 MUC13 MUC16 MUC17 MUC19 MUC2 MUC22 MUC5B MUC7 MVP MYADML2 MYBPC3 MYCBP2 MYH15 MYH2 MYH4 MYH6 MYH7 MYH7B MYH8 MYLK MYLK2 MYO15A MYO16 MYO18A MYO18B MYO1C MYO1D MYO1E MYO1G MYO3A MYO3B MYO5A MYO5B MYO7A MYO7B MYO9B MYPN MYSM1 NACA NACAD NAGLU NALCN NANOS2 NAPA NAV3 NBAS NBN NCAM1 NCAN NCAPD3 NCAPG2 NCF4 NCKAP5 NCOA5 NCOA6 NCOR2 NCR1 NDST2 NDUFB2 NEB NEBL NECAB1 NECAB2 NECAB3 NECAP1 NEGR1 NEK5 NELL1 NEMP1 NEU3 NEURL4 NEUROD1 NEUROD2 NEUROD4 NFASC NFATC3 NFIB NGB NGLY1 NHERF2 NHLRC2 NHSL1 NID1 NIM1K NIN NIPAL1 NIPSNAP3B NISCH NKTR NKX2-1 NKX2-4 NLGN2 NLRP1 NLRP13 NLRP14 NLRP4 NLRP5 NLRP6 NLRP8 NLRX1 NMB NMBR NME8 NOBOX NOL11 NOL4 NOM1 NOP14 NOS1 NOS1AP NOS2 NOS3 NOTCH1 NOTCH4 NOTUM NPAP1 NPAT NPEPL1 NPFFR2 NPHP4 NPHS1 NPNT NPSR1 NPY2R NR2F2 NR4A2 NRAP NRDE2 NRG1 NRG3 NRXN1 NRXN2 NRXN3 NSMAF NT5C1B NTRK1 NUDT6 NUP155 NUP160 NUP210L NUP43 NUP93 NXF1 NXPE3 NXT1 NYAP2 OAF OAS3 OBI1 OBSCN OCSTAMP ODAM ODF2L OIT3 OLFM1 OPCML OPN4 OPN5 OPRD1 OR10A3 OR11H6 OR1M1 OR1S2 OR2AG1 OR2AK2 OR2B11 OR2B2 OR2C3 OR2D3 OR2F2 OR2G2 OR2T10 OR2V2 OR2W1 OR2Z1 OR4B1 OR4C15 OR4C6 OR4D5 OR4K14 OR4K2 OR4L1 OR4M2 OR4P4 OR4Q3 OR51B2 OR51B6 OR51D1 OR51T1 OR52B6 OR52E2 OR52J3 OR52K1 OR52N4 OR56A4 OR5A1 OR5AC2 OR5AR1 OR5AS1 OR5B17 OR5B21 OR5B3 OR5D13 OR5H2 OR5K3 OR5L1 OR5L2 OR5T3 OR5V1 OR6C65 OR6C75 OR6Y1 OR7D2 OR8G5 OR8K3 OR8K5 OR8U1 OR9G4 ORAI1 OSBPL11 OSR1 OTOF OTOGL OTUD7B OVCH1 P2RY6 P3H4 P4HA2 P4HA3 PABPC4 PACRG PADI2 PADI3 PAGR1 PAK4 PALB2 PALM3 PAMR1 PAN3 PAPLN PAPOLG PARP10 PARP14 PARP4 PARP6 PARP8 PATE2 PATZ1 PAX1 PAX9 PBLD PBX1 PCCB PCDH15 PCDH17 PCDH18 PCDH7 PCDHA1 PCDHA11 PCDHA12 PCDHA2 PCDHA3 PCDHA6 PCDHA8 PCDHB10 PCDHB12 PCDHB4 PCDHGA1 PCDHGA11 PCDHGA5 PCDHGA6 PCDHGA7 PCDHGC5 PCED1B PCF11 PCK2 PCLO PCNT PCNX2 PCNX3 PCSK5 PCSK6 PDE1C PDE3B PDE6A PDE8B PDIA4 PDIA6 PDILT PDLIM4 PDS5B PDYN PDZD2 PDZD7 PDZD8 PDZRN3 PDZRN4 PEA15 PEAK3 PEX10 PEX3 PFKL PGBD2 PGBD5 PGD PGF PGM2L1 PGPEP1 PHF12 PHF2 PHF7 PHKG1 PHLDB1 PHLDB3 PHLPP1 PIAS2 PICALM PIGL PIGT PIGZ PIK3C2A PIK3C2B PIK3CG PIK3R2 PIKFYVE PINK1 PINX1 PIP PIP4K2A PIP4K2C PITPNM2 PITPNM3 PITX2 PITX3 PIWIL1 PIWIL4 PJA2 PKD1 PKD1L1 PKDCC PKDREJ PKHD1 PKHD1L1 PKN2 PLA2G4A PLA2R1 PLAAT2 PLAGL2 PLBD2 PLCB1 PLCB3 PLCB4 PLCD1 PLCH2 PLCL2 PLD5 PLEC PLEKHA6 PLEKHA7 PLEKHG2 PLEKHG3 PLEKHM1 PLEKHM3 PLG PLIN1 PLK5 PLOD3 PLPPR2 PLPPR4 PLSCR2 PLXNA1 PLXNA4 PLXNB1 PLXNB2 PLXND1 PM20D1 PML PNLIPRP3 PNMT PNPLA3 PNPLA8 PNRC1 PODN POGLUT2 POLDIP2 POLE POLE4 POLG POLR1F POLR3A POLR3D POM121L12 POM121L2 POMGNT1 POMT2 POU2F1 PPIP5K2 PPP1R14A PPP1R16B PPP1R3A PPP1R9B PPP2R2B PPP2R3A PPP4R1 PPP5C PPP6R3 PRCC PRDM1 PRDM10 PRDM13 PRDM16 PRDM2 PRDM5 PRDM9 PRDX6 PREX1 PREX2 PRG2 PRKAA1 PRKDC PRKG1 PRKG2 PRLR PRMT9 PROC PROCR PRODH2 PROKR2 PRP4K PRPF3 PRPF38B PRR21 PRR27 PRR35 PRR7 PRRC2A PRRC2C PRRT3 PRRT4 PRRX1 PRSS56 PRUNE2 PSAPL1 PSIP1 PSKH2 PSMA4 PSMC3 PSMC5 PSME4 PTCH1 PTCHD4 PTGFR PTK2 PTPDC1 PTPN13 PTPN4 PTPRB PTPRH PTPRQ PTPRR PUS10 PXDN PXMP4 PYROXD1 QRFPR QSER1 R3HDM2 RAB19 RAB23 RAB27B RAB29 RAD21L1 RAD50 RADIL RAG1 RAI1 RANBP17 RANBP6 RARRES1 RARS1 RASA2 RASGRF1 RASGRP2 RASGRP3 RASL11B RASSF8 RAX RB1 RB1CC1 RBFOX1 RBL1 RBM6 RBM8A RBP3 RBSN RC3H2 RCBTB2 RCN1 RDM1 REG1A RELL2 RELN REST RETREG3 REV1 REXO1 RFC1 RFC2 RFC5 RFESD RFPL4B RFTN1 RFTN2 RFX1 RFX6 RGS3 RGS8 RGSL1 RHCG RHOJ RHOU RICTOR RIF1 RIIAD1 RILPL1 RIMBP2 RIMS1 RIMS2 RIMS3 RIN2 RIOK3 RIT1 RMI1 RNASE10 RNASE9 RNF111 RNF133 RNF144B RNF180 RNF43 ROBO2 ROBO4 RP1L1 RPL10L RPL7A RPS20 RPS29 RPS6KA5 RRP12 RRP1B RSPH14 RSPO3 RTBDN RTKN2 RTL1 RWDD3 RXFP2 RXRB RXRG RXYLT1 RYR2 RYR3 S100A2 S1PR1 SAAL1 SACK1G SACS SALL3 SALL4 SAMD12 SAMD7 SAMD9 SAMD9L SANBR SARDH SAXO1 SCAF1 SCAF11 SCARA5 SCARF2 SCFD2 SCGB3A2 SCLY SCN10A SCN11A SCN1A SCN4A SCN5A SCNN1D SCO2 SDHAF3 SDK1 SDK2 SEC14L6 SEC16B SEC24A SEC24B SEC24D SECISBP2L SEMA3A SEMA3D SEMA3E SEMA4G SEMA5B SEMA6D SEMA7A SEMG2 SENP7 SEPTIN4 SEPTIN9 SERPINA11 SERPINA12 SERPINB2 SERPINB3 SERPINI1 SETBP1 SETD1A SETD5 SETX SEZ6L SFRP2 SFT2D1 SFTPB SFXN5 SGIP1 SGO2 SGSM1 SH3BP5L SH3RF2 SHANK1 SHANK2 SHC1 SHCBP1L SHH SHISA8 SHISAL2B SHOC1 SHPRH SI SIDT2 SIM1 SIPA1L1 SIPA1L2 SKA2 SKIL SKOR1 SKP2 SLC11A1 SLC11A2 SLC12A7 SLC12A9 SLC14A1 SLC14A2 SLC15A1 SLC15A4 SLC16A13 SLC17A1 SLC17A5 SLC17A6 SLC17A8 SLC18A2 SLC1A2 SLC22A14 SLC22A2 SLC22A7 SLC22A8 SLC25A13 SLC26A7 SLC2A6 SLC30A7 SLC35F6 SLC36A3 SLC36A4 SLC38A9 SLC39A12 SLC40A1 SLC44A5 SLC46A1 SLC4A1 SLC4A8 SLC61A1 SLC6A13 SLC6A18 SLC8B1 SLC9A1 SLCO1B3 SLCO2A1 SLCO5A1 SLCO6A1 SLFN11 SLIT1 SLIT2 SLIT3 SLITRK1 SLITRK3 SLITRK5 SLITRK6 SLX4 SMAD2 SMAD3 SMAD4 SMARCA4 SMARCD2 SMC1B SMC2 SMC6 SMCO2 SMG1 SMOX SMTNL1 SMTNL2 SMU1 SMYD1 SMYD5 SNCA SNCAIP SNCB SNED1 SNRNP200 SNRNP35 SNTG1 SNTG2 SNX15 SNX18 SNX25 SNX30 SNX9 SOBP SOHLH1 SON SORCS1 SORCS3 SOS1 SOS2 SOX11 SOX15 SOX17 SOX7 SP1 SPATA12 SPATA21 SPATA31F1 SPATA6 SPDL1 SPECC1 SPEG SPEN SPHKAP SPIDR SPINK5 SPIRE2 SPOCK1 SPPL2B SPRED3 SPRYD3 SPTA1 SPTB SPTBN4 SPX SRCAP SRCIN1 SRD5A1 SRGAP3 SRGN SRSF2 SS18 SSH1 SSTR4 SSTR5 ST6GAL2 ST6GALNAC2 ST8SIA1 STAC STAU1 STK11 STK36 STON2 STPG1 STX6 STXBP5L SUGCT SULF1 SULT1C3 SV2C SYBU SYCE2 SYCP1 SYDE1 SYDE2 SYNCRIP SYNDIG1 SYNE1 SYNE2 SYNJ1 SYNPO SYNPO2L SYT16 SYTL2 SZT2 TAAR8 TACC2 TAGLN2 TAPBP TAPBPL TAS1R1 TAS2R13 TAS2R60 TASOR TAT TBC1D10A TBC1D12 TBC1D26 TBC1D32 TBC1D8 TBKBP1 TBR1 TBX10 TBX19 TBX2 TBX20 TBX3 TBX4 TC2N TCF4 TCF7L1 TCHHL1 TCN1 TDRD5 TDRD9 TECPR2 TECRL TENM2 TENM3 TENM4 TERB1 TET1 TET2 TEX101 TEX15 TEX2 TEX30 TFEC TFR2 TG TGFB1 TGFB2 TGFBI TGFBR2 TGFBR3 TGFBRAP1 TGM3 TH THADA THAP4 THBS1 THBS2 THBS4 THEMIS2 THNSL1 THSD7A TIAM1 TIAM2 TIE1 TIGD2 TIMD4 TINAG TJP1 TLCD1 TLE4 TLK2 TLL1 TLR4 TLR9 TMC1 TMC3 TMC4 TMCO4 TMEM100 TMEM132C TMEM132D TMEM150B TMEM168 TMEM176A TMEM182 TMEM184B TMEM200A TMEM209 TMEM225 TMEM229A TMEM39A TMEM39B TMEM54 TMEM72 TMEM74B TMEM94 TMPPE TMPRSS4 TMTC1 TMTC3 TNFAIP6 TNFAIP8 TNFRSF4 TNFSF11 TNIK TNN TNPO3 TNR TNXB TOGARAM1 TOM1 TOR4A TOX TP53 TPM1 TPRN TRAF3IP2 TRAF5 TRAK1 TRAPPC14 TRDN TRHDE TRIB3 TRIM28 TRIM33 TRIM35 TRIM37 TRIM4 TRIM58 TRIM69 TRIML1 TRIOBP TRIP11 TRMT13 TRPA1 TRPC4AP TRPC6 TRPM3 TRPM8 TRPS1 TRPV2 TRRAP TSBP1 TSHZ3 TSKU TSLIG3A TSLP TSPEAR TTBK1 TTBK2 TTC28 TTC34 TTC7A TTC9C TTLL6 TTLL7 TTN TUBB6 TUBGCP2 TUBGCP3 TUBGCP5 TULP2 TXLNB TYRP1 U2AF1 UBA6 UBAP2 UBE3B UBE4B UBFD1 UBQLN3 UBR1 UBXN10 UCN3 UFL1 UGT2A1 UGT2B4 ULK1 ULK2 UMPS UNC13D UNC45B UNC5C UNC5D UNC79 UNC80 USH2A USHBP1 USP13 USP33 USP36 USP39 USP4 USP43 USP48 USP49 USP53 USPL1 UTP20 VAPB VAX1 VCAM1 VCAN VEGFC VGF VGLL3 VIRMA VPS13B VPS13C VPS16 VPS53 VSIG10L VSIG2 VTI1A VWA3A VWA5A VWA5B2 VWA8 VWF WASHC3 WDFY3 WDR17 WDR25 WDR27 WDR7 WDR72 WDR77 WDR87 WDR93 WFIKKN2 WNK1 WNT4 WSCD1 WSCD2 WWOX XCL1 XDH XIRP1 XIRP2 XKR4 XKR5 XPNPEP1 XPO4 YBEY YOD1 YTHDF3 YWHAQ YY1AP1 ZAP70 ZBED3 ZBED5 ZBTB21 ZBTB3 ZBTB32 ZBTB34 ZBTB38 ZBTB45 ZC3H12D ZC3H6 ZCCHC17 ZCCHC24 ZDBF2 ZDHHC6 ZDHHC8 ZFAT ZFHX3 ZFHX4 ZFP82 ZFP91 ZFPM2 ZGRF1 ZIC1 ZKSCAN5 ZNF10 ZNF142 ZNF148 ZNF169 ZNF17 ZNF195 ZNF2 ZNF20 ZNF202 ZNF225 ZNF236 ZNF266 ZNF282 ZNF283 ZNF300 ZNF318 ZNF331 ZNF347 ZNF354B ZNF354C ZNF385B ZNF408 ZNF416 ZNF417 ZNF423 ZNF45 ZNF454 ZNF467 ZNF468 ZNF496 ZNF511 ZNF518B ZNF536 ZNF541 ZNF546 ZNF566 ZNF585B ZNF616 ZNF638 ZNF646 ZNF664 ZNF665 ZNF668 ZNF671 ZNF697 ZNF699 ZNF70 ZNF707 ZNF716 ZNF776 ZNF783 ZNF8 ZNF804A ZNF804B ZNF814 ZNF827 ZNF829 ZNF831 ZNF835 ZNFX1 ZNRF4 ZP1 ZSCAN4 ZSWIM2 ZWINT ZXDC ZZEF1

Column: 41591_2022_2163_MOESM3_ESM.xlsx-ST19-Unnamed_1
Genes (39): ANK1 ASH1L ATP4A CSF2RB CTNND2 DCHS1 DCLRE1A EVPL FSHR HCN1 HTR1F IL34 KMT2C KRAS LAMA3 MROH2B MS4A4A NELFB NPHS1 NSUN6 OR2G2 OR4C16 OR4D10 PARP1 PLEKHD1 PTPRN2 RBM46 RMI2 SEMA5B SIDT2 SIPA1L2 SLC45A4 SLC51A SMIM17 SPART TEP1 URGCP VRTN XKR7

Column: 41591_2022_2163_MOESM7_ESM.xlsx-SDT8-Unnamed_1
Genes (10): CD2 CD247 CD3E GZMB GZMH GZMK IFNG NKG7 PDCD1 PRF1
